Gene lists read by software from the paper's tables and supplementary files (Rummagene). Names were converted to human gene symbols, whatever the organism studied; row order is not kept.

Genes (543): DNAH9, COL18A1, PAPPA, MS4A14, APOB, TXNRD1, HERC1, ERICH3, MAP3K19, SALL3, MAGI2, PKHD1, MYO18B, COL5A3, PTEN, DAB1, MCM10, PCDH11Y, PIK3C2G, CNKSR2, ACAN, DNAH2, CUBN, CEP350, LRRK2, PHRF1, SYNE2, CCDC171, ZNF804B, RGPD3, RYR1, ACSL4, KNDC1, GRIP1, DMD, WDFY4, CHRNA9, CATSPER1, LRP2, SPATA31A6, ZNF804A, FBN2, CSMD2, NCAN, LAMA2, CEP295, DST, ATP1A2, PCDHA11, PCDH15, KIT, C3, FCGBP, TUBGCP5, MROH2B, FBN3, PCDHA7, KMT2D, PKHD1L1, EXPH5, ANK3, TLR5, COL19A1, SIGLEC6, RGPD4, DCAF8L2, MYH2, COL4A6, TMED7, DBN1, MYT1L, BOD1L1, COL22A1, DOP1A, GIMAP8, URB2, DPP10, LRIG2, KCNK10, FAT3, TNR, BRINP3, NPAS3, PRKDC, LCT, MAP1A, NRDC, SCUBE1, SEC16A, WDR87, UGT3A2, DNAH14, WRAP53, TCHHL1, DOCK3, ATM, RNF213, TRIOBP, NRXN3, SPTBN2, FGD5, BSN, COL6A3, PCDHGA4, RYR3, METTL13, ADAMTS18, MYH7, SPATA31F1, LRTM3, BPIFB4, SEZ6L, OR5M10, SYNGAP1, CACNA1A, TRPM2, RTL1, MYH11, MAN1A1, LRP1B, EYS, TRDN, SLC17A6, PTPRS, BCAN, THSD7A, FMN2, ARFGEF1, BCL9, STARD9, PCNT, CFAP47, BAHCC1, SCN4A, DNAH11, ZNF534, MAGI1, OGDHL, ADGRV1, SYNE1, EPHA5, FRAS1, SCN10A, MACF1, RBBP6, CR1, ADGRG4, PRDM15, PHKA1, CELSR3, H3C2, SMPD3, NPAP1, PHLDB2, PPP1R16A, CHL1, PI4KA, SDK1, SIGLEC1, CFAP54, MYO3B, DROSHA, DPYD, ZNF225, SARDH, UNC80, AKAP12, PAPPA2, RSAD1, PRRC2B, ALDH1L1, ZDBF2, LAMA1, CECR2, ASAP1, MTUS2, FLNC, ADAMTS17, HERC2, NCKAP5L, SCN9A, RYR2, FSIP2, PTPRC, PTPRZ1, GRIN3A, SPEF2, KCNV1, CCDC60, TNC, JAG1, ZNF536, RABEP1, DCHS1, SPTAN1, TAF1L, SLC7A9, ARID1A, KALRN, OR52L1, CHD7, CFAP206, XIRP2, MUC5B, MYH1, KIAA1549, TPH2, PCNX2, AFF2, CDH9, OR2T8, ZFHX4, PCDHB3, CHD6, HRNR, CFTR, DCC, THSD7B, ABCB5, PHLDB1, PEG3, FLG, TET2, MYH14, DOCK2, APC, PLEC, CSMD3, NBEA, ABCA13, ITPR1, MYO15A, NOTCH3, FRG2B, MRC1, VPS13B, PREX2, KIF17, ESPL1, UNC13A, GRIA1, CAMTA1, DUOX1, HMCN1, MGAT4C, HOOK1, SMARCAL1, CACNA1F, CAPN13, RB1, IGSF10, C2CD5, TLN2, NEB, DNAH5, AKAP9, MAP3K9, RAD50, CELSR1, MAP2, AHNAK, FAM135B, SETD1B, SEC24D, SIGLEC7, ZNF81, MDN1, DOCK8, MAGEC1, SPTBN4, TSC2, LTBP4, CFH, EP400, PSG1, ATRX, RHPN2, NAV3, BRINP1, DNAH8, TECTA, TP53, MROH1, PACS2, ADGRF4, DSCAML1, PCDHA4, CDH10, SLC8A3, NRXN1, WNK2, PCDHA3, GRM3, UNC13C, MYH4, KMT2C, COL4A4, KDM4B, TMEM132C, COL4A1, USH2A, SP4, SPATA31D1, DLGAP1, SULF1, C14orf39, NCOR2, IVL, LAMA3, RP1, RICTOR, TENM2, BRCA2, ARFGEF3, TENM1, TTC3, FLG2, CRTC2, OBSCN, CALN1, PCDH1, MET, CHAF1A, CACNA1E, DNAH6, CTNNA2, SLC4A7, TJP2, DNAH3, KCNQ5, SCN2A, KCNH8, ANKRD30B, PCLO, KBTBD12, CACNA1S, OR8D1, SLC12A5, FRMPD4, ASTN2, ARHGAP31, SCAND3, SEL1L2, OR5V1, ST18, AHNAK2, ADGRB1, ZNF488, KNTC1, KLKB1, GRM8, RP1L1, SUZ12, TFAP2D, TOR1A, ANKRD17, BLTP1, PBRM1, LOXHD1, PRDM9, CSMD1, COL4A3, PRRC2A, MUC5AC, DNHD1, KIF1A, ACACB, ZAN, F5, ZNF462, NOTCH4, MUC4, SYCP2, ADAMTS20, GLRA3, CEP131, SHROOM2, KEL, CHD5, IL2RB, DISP3, NEXMIF, PDE1C, B4GALNT1, AK9, ADCY10, KIF1B, DOCK6, PPP1R3A, GRIK3, HNF1B, VWF, ZBTB1, RELN, MYH10, FLNA, ABCG1, SCNN1B, PLCB4, SHANK2, SCN5A, FLT4, TBX5, ANO7, HYDIN, DCHS2, EIF4G3, ARAP2, EPB41L4A, CPT1A, NUP54, SAMD9, ZBBX, CNOT1, RBFOX1, DSCAM, VPS13A, GRIN2D, GABRR1, LILRB5, ZNF644, TNRC18, PCDHA6, LRBA, DRP2, RAD54L2, GPRIN3, MYH7B, C16orf96, CNTNAP3, SLC22A8, UVRAG, FAT1, NLRP4, TTN, MYO5B, PIK3AP1, ZNF469, C6, SRRM2, DNAH10, POLE, PKD1L1, PRUNE2, ZNF234, SHANK1, MPO, ADARB2, MYO16, SORL1, TMEM132D, COL6A5, WWC1, MGAM, TRPM6, RASGRF1, WNK3, ITPR2, ATP2A3, GRM5, SPHKAP, CEP290, CDH12, VAV1, SPTB, MAP3K5, TMEM132B, ZFHX2, TOPBP1, PLPPR2, GLI1, TDRD6, DYNC2H1, PCDHAC2, HECTD4, KDM5C, MUC16, MYH15, ITGB4, VPS13C, HUWE1, SASH1, PLCE1, LAMA5, CNTNAP5, SCN1A, CACNA1C, MKI67, PIK3CA, TRHDE, DVL1, AGAP2, SIPA1L1, ZFPM2, MUC17, PTPRU, PTPRK, IQGAP1, NLRP12, COL11A2, NRXN2, NF1, PER1, DENND2A, ABCC3, ZNF831, DNAH7, FRMPD2, MAPK8IP3, KIAA1217, DLGAP2, CNGA3, DNAH17, LRP1, CD163, CREBBP, C7, FAM47C, PRRC2C, LINGO1, MOV10, USP6, ZFX, FREM2, PTPRB, CACNA1H, CFAP46, MKRN3, SND1, TRRAP, ZAP70, SFMBT2, HTT, NOS1, NWD2, SACS, SLC7A14, PRAG1, RALGAPB, KIF21B, MYO10, KNL1, PKD1
Column: 12865_2022_522_MOESM5_ESM.xlsx-subtype_mut_gene-Supplementary_Table_2_List_of_549_genes_with_mutation_frequency_3_in_all_subtype
Caption: we counted the number of gene mutations in samples within each subtype and observed **5**  Additional file5. Table S2: List of 549 genes with mutation frequency >3 in all subtypes

Genes (86): DSCAML1, ITGB4, PKHD1L1, GPRIN3, ZNF225, ANKRD30B, MYH10, SLC4A7, TRDN, DPP10, SYNE2, ZFHX2, CECR2, KCNK10, CHL1, NOTCH4, RABEP1, PRRC2A, PLCB4, EP400, CTNNA2, DISP3, MGAT4C, DNAH11, ZNF831, PRAG1, STARD9, MUC5AC, CFAP46, MYH15, C2CD5, THSD7B, SPATA31F1, DYNC2H1, FLG2, LRIG2, DNAH6, DST, GRM8, KCNQ5, NEXMIF, FRAS1, MUC5B, ABCB5, ADGRG4, DOCK2, FRG2B, AK9, TRRAP, MACF1, NWD2, CSMD3, TAF1L, LAMA2, SHROOM2, MDN1, B4GALNT1, TNR, RNF213, COL4A4, FSIP2, ACSL4, SULF1, MROH1, CCDC171, PCDHGA4, NRXN2, C3, DOCK3, AKAP12, SLC12A5, ERICH3, UVRAG, NUP54, TCHHL1, HMCN1, UNC80, CHD6, H3C2, RGPD3, ZBTB1, TPH2, LOXHD1, PLPPR2, PAPPA, TUBGCP5
Column: 12865_2022_522_MOESM6_ESM.xlsx-subtype_mut_sig_gene-Supplementary_Table_3_List_of_86_genes_with_significant_high_mutation_frequency_in_each_subtype
Caption: frequency > 3 in all subtypes (Additional file 5: Table S2), and we identified 8**6**  Additional file6. Table S3: List of 86 genes with significantly high mutation frequencies

Genes (1955): NXPE4, ENPP4, RAET1G, PDGFRL, IFNG, GNG7, KIR3DL2, HLA-B, BTLA, EMILIN1, HPGD, H3C10, FGD2, FCRL5, CD200, ST6GALNAC3, CCDC69, GPBAR1, KLRD1, ADGRA2, PADI2, EPSTI1, SERPING1, PRSS27, TGFBRAP1, CD1E, PALM2AKAP2, IL13, CD19, PIK3R5, RFX5, ADAMTS10, CIROZ, ADAM8, LAIR2, BTK, IL2RG, PVR, GLIS3, MYO7A, RAD23B, MZB1, MCEMP1, APOC2, PCDH17, IFNW1, CYSRT1, PMP22, COL6A1, PLXND1, OSCAR, CD79B, CCDC170, TAPBPL, TNFSF9, UBR1, DCBLD1, EDA2R, TMEM200A, PKD2L1, CCL21, BTN3A3, IL1R1, FCGR2A, FAM168A, GPRIN3, FNIP2, PTCRA, HTRA4, ACSL5, TLR8, NHSL2, GMFG, COL4A1, LILRA4, PPM1M, HAPLN3, HLA-A, MFNG, DSC1, SYNDIG1, IL16, THEMIS2, ENO3, RASGRP3, TMEM26, TIMP2, SH2B3, CANX, TNFSF12-TNFSF13, IFNA1, LTBP2, HLA-DQB1, CXCL12, PSMB9, HSPA1B, SAMD3, DACT1, MBNL3, FLT3, SLC1A7, SPRR2G, OMD, GASK1B, NDNF, CXCR2, LEPR, AQP1, SCARF2, MS4A14, ZKSCAN8, FCGR3A, RAB42, LHFPL2, C16orf54, SFRP2, CTSW, CXCL1, PLD4, SLC7A7, OLR1, DOK3, C11orf21, IL18RAP, LOXL2, SBSN, IL2RB, SEM1, COL8A1, STRIP2, CLEC4A, HERC6, IL10, XAF1, FCRL2, JCAD, KLK9, SIGLEC7, ARRB2, CASS4, CHAC1, KIR2DS4, TTBK2, ADAT1, RGL4, REL, BNC2, NRROS, ABCB1, PREX1, CDKL5, PAFAH1B2, SLC11A1, CLEC4E, IL6, JAM3, KCNJ10, CCL11, TTC16, PDIA2, CST7, PDGFRB, TRPC4AP, HCK, BGN, ITM2A, ANKRD44, SARDH, IRF4, CCL19, ACKR3, GYPC, LIME1, IFNAR1, AGTR1, TNFSF12, CMKLR1, LAMA4, FMOD, IL33R, GNGT2, CPVL, DDR2, CPXM1, NCR1, FAM78A, AKAP12, SPRR2E, LPAR4, GTF2A1, CCR2, NLRP12, GBGT1, BST2, DUSP16, FSTL1, FCGRT, CREBRF, PLEKHO1, FERMT2, NT5E, PLA2G2D, FHL5, IGSF10, UTS2, MPL, BEND5, SYTL3, EIF2AK1, TBC1D10C, RASSF6, EDA, P2RX7, ADCYAP1, GPIHBP1, SVOPL, LYVE1, IL27, CISH, TTC24, SP110, HIC1, UQCC2, ICAM1, AREG, ARID5A, JUP, TPSD1, DPT, IL17RB, NOX4, LATS1, OAS2, NMI, AZGP1, ERN1, SERINC5, C1QB, WAS, IFIT3, LATS2, RNASE6, MMRN1, UCP2, PNOC, USHBP1, CLEC1A, PNMA2, MYCT1, NRXN3, PTGIS, CLMP, PLA2G7, CALHM5, CD8B, FGR, IGF1, XKR8, OLFML1, GJB3, MRC1, ZNF215, RTP4, EVPL, DCANP1, CCL7, CCL18, CCL2, CALR, EPS8L1, PDZRN3, TNFSF11, CD34, CCL14, SOWAHD, MVP, EFEMP2, GNAI2, IL22, EDAR, ITGB1, C19orf38, PDE4B, TNFSF4, CSF2RA, GFI1, SPATA13, ZNF831, ITGAM, PKHD1L1, AOC3, TSLP, CORIN, ZEB1, GPR65, VSIR, MFAP3, JAK2, TAFA5, ESAM, SYNE1, OSMR, IFNA21, FGD5, ITGB7, CYBA, CLIC2, PARM1, CACNA1C, GIMAP5, IDO2, CD4, LSAMP, C1orf116, PTGFR, FCRL3, COL6A6, JAM2, PKIB, GBP4, PLEKHN1, TNFSF15, PSMD6, ALOXE3, KLK7, KIR3DL1, QPRT, DBH, IL9, SDSL, SELP, SFN, STAT5A, CMA1, TNFRSF17, DPP8, CCL3L3, LAMC2, CD74, FPR3, MS4A2, CD96, P2RX4, GNS, CTSB, CILK1, SIGLEC11, SAMSN1, BMPR2, PTPN22, TMEM273, IL13RA1, FGF7, GJA4, TLR1, CTSL, SECTM1, CD40, TNS3, PDGFC, P2RY13, THBS1, CTSG, ARHGAP9, IGSF6, SAMD9, MCOLN2, HGF, CRLF2, ERP27, NFKBID, SLC10A2, SLC18A2, IL17RA, NIPAL4, SH2D1A, VIM, PANX1, ANXA6, RUNX1T1, FAP, ANK2, PEAK1, IL10RA, TLR7, NCR3, IL5RA, FCRL4, RNF125, CETP, ICOSLG, MICAL2, SLC45A3, INHBB, CXCL16, KLRC1, TNFRSF12A, GALM, TNIK, CCR4, PROCR, ADORA3, ATP10A, DPEP1, CXCL9, TMEM140, RIGI, GPC6, CCL22, CLEC4D, CCSER1, RUNX3, CD79A, NECTIN3, CREB1, GZMB, ARHGAP22, SOD3, RGS5, IL17B, KRT14, TPSAB1, SHISAL1, ISLR, VEGFB, H2AC17, IL7, POSTN, MYO1G, TNF, NLRP3, TRANK1, SFMBT2, RC3H2, CXCL2, EHD2, IL11RA, RNF166, DUSP4, DCHS1, TMEM106A, MGAT5, IVL, VPS37D, CYTH4, ACVR1, ROCK2, IL23R, EPCAM, CXorf65, ULBP1, MEAK7, ADAMTS12, MINDY2, BIRC6, SIGLEC14, IFIH1, MRPL27, OLFML2B, KIR3DL3, MNDA, LCE3D, COL18A1, FYB1, RIN3, ARHGDIB, PRTG, PKP3, PDGFB, WFDC12, VTCN1, IL15RA, SH2D3C, DDX60, CXCL3, ACAP1, JSRP1, IFI6, RCAN2, TNFSF8, HVCN1, ABCA9, CD3D, NTRK1, COL10A1, ARHGEF6, IFNK, ROR1, OSM, TNFRSF8, IL1A, FBLN2, GIMAP4, IL1RAP, C1QC, F5, PARP9, CD84, PDCD1LG2, RIMKLA, SPNS3, TLR9, CLNK, MRPL55, CLEC5A, ZNF185, BICC1, GPR25, CDSN, TRIM22, FLI1, IGLL1, C1orf162, TAP1, CCL17, GPR82, CCR1, IFITM1, KLHL6, SLCO5A1, SPRR1B, ZNF660, GAS7, COL6A2, BMPR1B, MPEG1, COL15A1, TNIP3, IL36G, KIAA1755, RASGRP4, KLHDC10, LSP1, IL11, MYO9A, PSME2, MMP9, CEACAM19, HAVCR2, LILRB4, PARP15, ADPRH, IL20, NALF1, SSTR3, MAN1A2, DNAJC5B, MYO1F, ULBP2, SULT1C4, FRZB, CCL20, AQP10, PSMC2, FOXP3, TNFSF14, CPNE5, ARHGEF37, CD22, RHOH, CREBL2, HERPUD1, ANKRD22, IL12RB1, ROBO4, DENND6B, PTPRM, PSMC6, TUBB6, FCER1A, IFITM3, C1orf54, CX3CL1, CCL8, CAMK4, FGD3, NEGR1, ACHE, NOVA2, GPR15LG, TMEM170B, FBLN5, PTPRJ, USP12, STARD13, TSHZ3, FCMR, TNFRSF10B, NFAM1, PSMD2, C5AR1, ATP5MJ, SLC49A3, MRO, ADAMTS9, CRTAM, H2AC11, BLK, CD33, RGL1, CSF1R, TARP, ZC3H12D, LIG3, NR5A2, ITGA9, CXCL8, STAC3, CLTB, GPR171, IFNGR1, AQP9, PSTPIP1, ZBTB10, ADORA2A, CLCF1, KCNN4, CSF3R, VWF, LIPA, ZBP1, COLEC12, MYEF2, NCKAP1L, CD163L1, RFXANK, PATZ1, TMEM233, ITGA5, HLA-DPB1, CD40LG, WDFY4, NBEA, PIEZO2, TENT5C, VSTM4, PSMD13, CCL25, CD300A, GGT1, RASGRF2, MRGPRF, CD37, TNFRSF11B, GLIPR2, DYSF, TIE1, CXCL5, TRAT1, S1PR1, COL12A1, KCNE4, CNR2, BTN3A1, BIN2, KCNMB1, SDC2, CD36, F13A1, TVP23A, MITF, GPR84, MR1, ST8SIA4, EIF2AK3, DENND1C, PLA1A, GPR4, IFI35, FBXL7, KLRC3, CHRD, PEAK3, PAG1, CXCR3, CYP1B1, CELF2, ST3GAL6, CCN4, PSMB8, GPR183, GSDMA, SPON1, CCL3, PAM16, SNED1, TYROBP, MMP16, KIAA1549, MMP12, GLRX, CNRIP1, GNLY, COTL1, IFI30, DOK2, LYL1, ACE, BATF2, CRYBG2, NCOA2, CD226, TOX, VAV1, P2RY10, GIT2, DOK5, MAP7D1, ATP8A1, CD1A, CD160, COL1A1, IL2RA, FN1, IL17A, HAMP, KIF21B, CYRIA, PRKCB, RASSF3, CPZ, IL19, S100A8, TNFRSF10A, GJD3, FABP3, TGFBI, PLCB4, SIGLEC5, BANK1, PTPRO, CD200R1, MEOX2, ACSM5, TLR4, RELB, SERPINA1, CXCL10, PRKAR2A, SLURP1, RIN1, LCK, ACVRL1, IL6ST, S100A9, CSF1, MRPS21, AHCYL2, SPARC, HCST, HLA-E, SCIMP, CCL5, FCER1G, PABPC5, BHLHE22, IFNA13, GATA2, KIR2DL4, CD163, FLT4, COL6A3, HTR2A, CLIP3, SELL, IL23A, ISG15, SFTPB, SERPINE1, CNTFR, GDF5, LRRC32, TGM2, DSP, SULT2B1, PDIA3, SUCNR1, GMIP, SOX5, TRAF1, PILRA, ASAH1, C3AR1, DDI2, HIPK3, IFFO1, ECM2, PSMD7, OVOL1, ITGB3, TNFRSF14, BATF, KCNA3, PRAM1, ADAM28, SKIC3, IRF9, PROM1, PTGER2, TNFRSF18, ADAMTS14, STARD8, RAB33A, SIGLEC8, SERPINF1, AKNA, PSMD4, LDLRAD4, TRIR, UHMK1, THBS2, PPFIA2, SUSD3, LY86, AIF1, SAMD14, CORO1A, MAN1A1, DOK1, OAS1, GPC5, CXCR1, BDKRB2, LY9, RASL12, LIMD2, PCOLCE, RAB39B, ENTPD1, SCML4, LYZ, CSF3, CR2, TEK, SPOCK2, GZMA, SASH3, TCN2, GRAP, ST3GAL2, PLA2G4E, GATA1, IRF1, EMCN, EVI2A, FCGBP, GATM, APOBEC3G, CCRL2, SEC24D, PTPRCAP, AMHR2, AGAP2, LTBR, WNT2, KCND2, APOBEC3D, ADGRL4, CD7, VEGFA, LAPTM5, CXCL11, IL32, ISG20, POMK, CD80, MMP25, ITGA8, HCLS1, IL3RA, LPL, CDH3, ACSS3, HECW2, INHBA, GPR35, PPP1R9A, ZBTB32, OLFML3, TGFB1, PREX2, HLA-DRB1, ART4, GJB2, FCRL6, AMH, CCR7, KLHL23, N4BP2L1, COL14A1, TXK, OTOA, DLL4, S100A2, GREM1, COL5A2, EFTUD2, CDH5, ANGPTL1, CD8A, LOXL3, EBF1, PLVAP, CD5, CSF2RB, THSD7A, PLCB2, DIPK2B, BHLHE41, NUGGC, GCSAM, PRL, BFSP2, CLEC11A, LRCH2, CR1L, IFNAR2, MS4A1, LGI2, SP100, CALB2, MEI1, CCL1, ABCC9, HRH2, CD70, CCL24, PRKCQ, ACTA2, PRRX1, COL1A2, UBE2L6, SLC17A9, CALHM6, CFP, REST, EIF2AK2, BCL6B, RNASE2, C1QTNF7, NBEAL1, CCL28, PSME1, TESC, IL21, VASH1, AMIGO3, VMO1, ARHGAP25, ADAP2, ACVR1B, SIGLEC9, CDH6, GGT5, DOCK8, CD180, C3, KRT78, C1QA, RFXAP, S100A7A, NLRC5, PLAC9, DPEP2, CHIT1, PRG2, CCDC102B, HSPA4, HSH2D, VPREB3, PDGFRA, H2AC8, SIGLEC12, PIP4K2A, SLC39A2, TNFRSF10C, MAN1C1, LRP1, ARHGAP45, IL1RN, ADTRP, SPRR1A, ITGB2, ADGRE5, B3GAT1, SLC15A3, LCP2, LCP1, NTNG2, PCDH18, GPR174, HAVCR1, GRIN3A, RTP5, TIMD4, NCF2, GBP5, PDGFA, PLIN3, IFNL2, TBCEL, SDS, NLRC4, SLC2A5, TRABD2A, CRCT1, GPR18, INPP5D, TNFRSF10D, TGFBR1, MILR1, MSRB3, FAM25A, CLEC12A, CPA3, ZEB2, VENTX, RNASE1, AIM2, PNLIPRP3, HSPA8, TENM3, RARRES2, GIMAP7, NFYC, MLPH, KCTD12, DCN, CERKL, ZMYND15, UBA7, RCSD1, PSMD8, EIF2A, SLC24A4, IFI44L, ARL6IP5, CYBB, ACTN1, ADRM1, ARHGAP18, CCL16, PFDN2, CYP27A1, LST1, KRT6B, RUFY4, COL3A1, DOCK2, TNFAIP6, UBXN11, IRAG1, IDO1, AKAP5, TCEAL7, FCRL1, CD86, CCNT1, GZMM, SKAP1, SLA2, SLC25A45, MAP3K2, IGFLR1, RHOJ, KIRREL1, RNASE7, RAET1L, RSAD2, WIPF1, LRRC15, BTN3A2, ITGAD, ANKRD55, NR1H3, ACP5, CD28, CD1B, CDH20, IL9R, AVPR1A, PSMD1, HLA-DRB5, CD244, CNFN, AP1S2, NCF4, GIMAP6, MPP1, ITGA2B, CAVIN1, PLCL2, FLT1, MXRA8, MFAP4, CARD9, ZNF827, CEACAM4, TRIM61, PSMC4, LCOR, TNFRSF4, NHLRC2, GPR132, TYMP, THY1, TMEM176A, GGTA1, GPSM3, XBP1, CEP128, PCDH12, KCNK6, IRF7, PSMD3, TLR3, PDE6G, HLA-DOB, CARD11, ARMH1, LAT2, RHOD, FLVCR2, PARP12, OASL, PCYOX1L, UBASH3A, SLCO2B1, AFF3, SIT1, CSGALNACT2, PLPP7, ADAMTSL2, C2, RGS18, SLAMF8, ADAMTS2, TNFRSF25, ANTXR1, CTF1, APBB1IP, MAP1LC3C, UBD, PODN, CLIC3, DOCK11, IL22RA1, IFNLR1, TNFSF18, ADRA2A, UBXN1, FCN1, NCCRP1, PIK3R6, P4HA3, CYSLTR1, KDR, CLEC3B, CD93, ARHGAP15, TIMM50, CCL4, PPBP, PPM1H, LGMN, MEF2C, PUS10, PTGDS, FPR2, RAD54L2, CCL3L1, CCR9, OGFRL1, SIRPB1, MARCO, PPP1R16B, IL22RA2, DHRS9, TMEM176B, UNC93B1, GAPT, MAP4K1, VGLL3, INHBC, CTHRC1, PLPP4, SNAI3, SDR9C7, P2RY11, CCL13, TSPAN11, ERAP1, TLR5, LRRC25, RAMP3, HLA-DMB, TAPBP, RFTN1, PSMD5, TGFB2, RASSF2, FCAR, ADCY4, FAT4, PSMD14, NFATC2, DACT3, CD53, APOBEC3A, LPXN, GMPR, ENG, CCN2, CCR10, TMEM119, SLIRP, FSTL3, CTSZ, PARP14, GIMAP8, INHBE, COL5A3, FOLR2, GNG11, CR1, PSAP, EIF2AK4, ZNF804A, MFRP, CRYBB1, ADGRF5, TNFRSF1A, SLIT2, RCN3, PLEK2, RASAL3, SSC5D, APOE, SIGLEC10, AMPD1, CD248, LY96, EPOR, GIMAP2, SDCBP2, CASP5, XCR1, SULF1, LILRA1, JAKMIP1, DCSTAMP, RASSF5, MMP3, SPRY1, APOBR, FAM13C, KLRK1, POU2AF1, ALDH3B1, IL20RA, XPNPEP2, SCARF1, SCUBE3, GALNT15, CDK15, ARHGAP31, GBP2, IL7R, CCR6, PDE1A, PRF1, TMEM150B, TGM1, PIM2, PSMB10, PRKAR2B, CSF2, IL12A, PSMD10, CXCL13, ENPP2, LIFR, GPR55, CCR5, ALPK2, LAD1, PRELP, THEMIS, DMXL2, CHST2, PEG3, RAPGEF6, SALL2, PSMD11, RNF180, PSMC3, ZKSCAN1, KCNH2, E2F5, COLGALT2, CYTIP, LAX1, VNN2, ICAM3, ZNF423, DNAH8, KMO, DHRS1, HLX, APOL3, TAP2, PPP1R13L, SLAMF7, IFNGR2, MS4A7, LMOD1, A2M, ACOXL, KLRB1, HSD11B1, TREM2, JMY, MICB, ITGA4, FAS, BEX5, TBXA2R, SPIB, KCNK13, SAMHD1, ENPP3, IPCEF1, APOC1, TAGAP, LUM, POU2F2, IFIT5, KCNT2, RAB8B, DOK6, KRT6A, ECSCR, CEACAM21, CREB3L1, SBNO1, ULBP3, HS3ST1, MACF1, FKBP7, ZNF521, MAGEL2, CTLA4, CTSO, BMPR1A, HNMT, PIK3CG, ZCCHC24, PDE1B, ZDHHC20, ABI3BP, FCGR2B, NRP1, TIMP3, CD302, LILRB2, EDNRA, ARSB, HHLA2, PGLYRP4, NFYB, PECAM1, MS4A6A, RAB37, CCL15, MXD1, FAM171B, SHFL, HSP90AB1, ZFPM2, ATP2A3, ARHGAP30, KCNAB2, RBM38, CXCL6, CD1C, DSG1, CD209, CLEC14A, S100A7, S100B, ADAMTS4, APOL6, FERMT3, HSPA2, COL11A1, ASXL2, INMT, BHLHA15, TMEM79, IQGAP2, HSP90AA1, TRPV2, TMEM204, CXCR4, EBI3, SP140, EOMES, LAMA2, S1PR4, TBXAS1, FBP1, CACNA2D4, TMEM156, ATE1, GZMH, SPARCL1, TGFBR2, PVRIG, NFKBIE, FGF14, CTSS, ENOX1, KLRG1, RUBCNL, CD247, ERAP2, RTKN2, SPAG4, HLA-DQA1, IL18, CIBAR2, COL6A5, ANXA1, TESPA1, SPN, EGF, UNC5C, ACVR2B, CACNA2D2, IL24, GJA5, CD207, ACKR1, FUCA1, P2RY8, PSME3, IGDCC4, TCIRG1, BMP7, VEGFC, IRF8, ARHGEF15, TMC8, PLXNC1, HSPA12B, IFIT2, AP3B1, ZNF683, ADAM12, TPSB2, GZMK, TNFRSF9, PLEK, RAB39A, NAALADL1, TIFAB, TGFB3, PDE3B, LCN10, PTPN6, SPRR2D, PDZK1IP1, LAMP5, ARHGAP4, S100A12, MED13, ADAMTS5, ACVR2A, FIBIN, SMAP2, ADGRF4, ZAP70, ITK, DOCK10, CTTNBP2, SLA, FCRLA, PPL, ITGA1, CYFIP2, CDC42SE2, GPR137B, IL20RB, STXBP6, C7, ADAMTS16, CARD8, ST6GAL1, FASLG, IL6R, DLC1, IFNE, CILP, HSPA1L, PLAAT4, CD52, HEPH, TNFSF13, PRKG1, SYT11, NCF1, IL18BP, TREML1, PTAFR, SEC24A, RTRAF, FKBP11, RIF1, LDB2, MMP1, TSPAN4, DENND2A, KIR2DL1, LTB, GFRA3, NKG7, NAIP, PGM5, MX1, N4BP2, TCL1A, LILRB1, HLA-DQB2, SMPDL3B, HYDIN, CLEC4G, PATL2, TRIM21, ABI3, SNX20, IL12B, SLAMF6, LILRA6, SGIP1, CXCR5, BCL2L14, DMKN, ITGAX, IKZF1, FMNL3, SIGLEC6, SMIM1, JAK3, SLIT3, FSCN1, GUCY1A2, HLA-DQA2, MEDAG, CHN1, RELN, GHRL, NOTCH4, CTSK, JAML, RGS1, DAAM2, PLXDC1, CYSLTR2, GNA15, PLEKHM3, ANGPTL2, IFI27, CD300E, PBX4, APBB2, EDNRB, HTRA3, HSPA6, ALOX5, LTA, MMP14, CDH11, IL2, RAI2, ZNF469, HS3ST2, CCDC80, CHRDL1, FCER2, CSMD2, ARRDC5, MRPS12, SLC25A53, RBP5, KITLG, HSPA1A, MED13L, ANTXR2, HMGB1, TRPV3, RNF222, PCED1B, DKK2, PIK3AP1, SECISBP2L, IL5, PSMC5, CD58, LIF, ETV7, RTN1, APOBEC3H, KRT1, STAB1, BMP2K, TIGIT, SH2D5, HSPA5, CD69, SELENBP1, COXFA4L3, HEYL, TM4SF18, PTGIR, STAP1, ADGRG5, F2R, ALDH1A1, MS4A4A, LAG3, HLA-DMA, RAPGEF2, KLRC4, TASL, ZNF835, NAP1L3, VAMP5, BST1, B2M, ETV3, CHRNA6, TNFSF10, TNFRSF13C, GPR15, GJB5, WARS1, EVI2B, HMSD, TIPE2, RASSF4, LIMS1, ICOS, TRAF3IP3, HLA-DOA, RASGRP2, LRP6, SAMD9L, BATF3, CLOCK, ABCA8, COL4A2, MAOB, KRT16, APLNR, GCSAML, EP300, DERL3, CLEC4M, FLT3LG, FCGR1A, THPO, CARMIL2, CMPK2, PLXNA4, PML, GAB3, CD48, SOX17, ERCC6L2, DOCK4, NIBAN3, GIMAP1, GATA3, ZNF366, PTPN7, CCDC141, ARHGAP6, ADGRD1, SH2D2A, AOAH, MMP2, KCNJ8, TBX21, TNFRSF6B, ZNF620, NFKB2, MEF2B, DIXDC1, FCGR3B, IL21R, KLHL11, STAT1, RAET1E, IL1R2, RPS6KA4, MGAT4A, LILRB3, IGSF21, IL4, KIT, FICD, MET, PTH1R, SNTB1, ADA2, PLPPR4, EPO, P2RX1, TMIGD2, JCHAIN, KCNN3, CCL26, TPK1, ADAMDEC1, CCL4L1, MMRN2, IL4R, HDC, ECPAS, SACK1A, IL18R1, PDE3A, IRAG2, ITGA11, SPI1, ASXL3, CAV1, ASPN, ASGR2, LAMTOR2, FYN, RENBP, PLCL1, LGALS2, CAMK1, FILIP1L, PCDHGA12, TLR10, CD72, LRRC17, GPR157, RAB20, ABCA6, ANKRD17, TM6SF1, PLEKHO2, P2RX5, CD14, BCL2A1, CD3G, MGP, LILRA3, IL12RB2, TAOK1, CD300C, RGS13, SGCD, USP51, CPED1, P2RY2, CRISPLD2, ASRGL1, FNDC1, TENT5B, IL1B, ST3GAL5, RECK, TMEM229B, IFI44, BTN2A2, HLA-C, LGALS9, NFYA, ETS1, PTPRB, OGN, PHACTR1, SULT1C2, XCL2, AEBP1, TSPAN32, RDH12, SLAMF1, SCN7A, IL15, CCR3, LEP, ITGBL1, GBP1, GHR, IL4I1, XCL1, GUCY1A1, ABCD2, FCGR2C, HFE, C6orf132, TNFRSF1B, ARRB1, SLC12A3, SON, ITGAL, IFNA2, TPSG1, PRLR, CCR8, CTSE, CD300LF, SCEL, STK17B, VEGFD, EMILIN2, HLA-G, CALD1, PDCD1, CD68, PSMC1, KL, HPGDS, HK3, LHFPL6, IKZF3, TUBA4A, CLEC10A, ICAM2, VCAN, EPS8, C4A, CCL23, SIRPB2, SLC29A3, OTULINL, GNG2, CD2, CNTF, FMNL1, SHE, SLC6A12, CLIC5, ATP8B4, LTC4S, TTC21B, AMPH, PAK5, GPR78, TNFSF13B, HEPHL1, FUT7, MSR1, FNBP1, LILRA5, S100A16, CLEC6A, FPR1, EBF2, EGFR, FGL2, CD300LB, HSD17B14, KIR2DL3, NECTIN2, ZNF80, FZD4, CD6, CD27, NOD2, PLPP3, PARVG, LILRB5, P2RY12, IFNB1, ALOX5AP, CD1D, VSIG4, TSHR, SIRPG, TNFRSF13B, NME8, LAP3, SLC34A2, UNC13D, ZNF671, GRAP2, HLA-DRA, ADGRE2, ENPEP, FBN1, CLEC9A, STAT4, LMTK2, CD3E, RIPOR2, TNNT2, HLA-DPA1, SNRPF, LILRA2, GLT8D2, BMP2, PTGDR, LYPD5, TNN, HLA-F, FBXO6, TNFRSF11A, IFNL1, NLRC3, DAB2, CX3CR1, LAT, STRN, GIPC3, LYN, RGPD1, GPR141, P2RY14, TMEM47, TFEC, FAM177B, LAIR1, DUOXA1, STK33, KRT6C, NTM, GPR34, LYPD3, KLRC2, COL5A1, CHST13, VCAM1, SRGN, HMCN1, PTPRC, FAM107A, IL10RB, SIGLEC1, CIITA, NID2, TREM1, CD274, ANO6, SELPLG, SLC8A1, OAS3, CXCR6, PYHIN1
Column: 12865_2022_522_MOESM4_ESM.xlsx-Immune_related_genes_v2-Supplementary_Table_S1_List_of_2006_immune-related_genes
Caption: patients in the cohort from TCGA based on expression of 2006 IRGs (Additional file **4**)  Additional file4. Table S1: List of 2006 immune-related genes

Genes (6): CYTIP, CCR8, SAMD3, CXCR3, TBX21, C16orf54
Column: 12865_2022_522_MOESM8_ESM.xlsx-Sheet1-Supplementary_Table_5_List_of_six_prognostic_genes_in_blue_module
Caption: SARC dataset from TCGA. By univariate Cox proportional hazard regression analysis, six genes (C16orf54, CCR**8**)  Additional file8. Table S5: List of six prognostic genes in the blue module

Paper: PMC9508767
